Paper: PMC6718601
Gene lists read by software from the paper's tables and supplementary files (Rummagene). Names were converted to human gene symbols, whatever the organism studied; row order is not kept.

Column: ACEL-18-e12996-s004.xlsx-Up-regulated_genes-Table_S3_Up-regulated_genes_during_aging
Caption: small group (152 genes) with a decrease in expression (Figure 3c) were uncovered (Table **S3**)  Click here for additional data file
Genes (1792): A2M A4GALT AAAS ABCA1 ABCA8 ABCC5 ABCC8 ABCD4 ABHD14B ABI3 ABI3BP ABR ACADL ACAP3 ACBD4 ACCS ACHE ACKR1 ACSL5 ACTG1 ACTN1 ACTN4 ADA ADA2 ADAM15 ADAM23 ADAMTS10 ADAMTS2 ADAMTSL4 ADCY4 ADD3 ADGRA2 ADGRL2 ADGRL4 ADI1 ADIRF ADM5 ADRA2A ADRA2C AEBP1 AFAP1 AGAP5 AGAP6 AGBL1 AGMAT AGRN AHDC1 AHNAK2 AHR AIF1 AIG1 AKR1A1 AKR1C3 AKR7A2 ALDH16A1 ALDH18A1 ALDH1A2 ALDH1A3 ALDH1B1 ALDH2 ALDH3A1 ALDH3A2 ALPK1 AMDHD2 AMOT AMOTL2 AMPD2 AMT ANAPC7 ANGPT1 ANGPT2 ANKFY1 ANKRD13D ANKRD29 ANKRD9 ANKS6 ANOS1 ANTXR1 ANXA1 ANXA4 ANXA5 AOC3 AP1G2 AP4M1 APBB2 APOBEC3C APOC1 APOE APOL1 APOL3 APOM APP AQP3 ARAP3 AREG ARFGAP1 ARGLU1 ARHGAP24 ARHGAP27 ARHGAP28 ARHGAP31 ARHGAP32 ARHGAP33 ARHGAP36 ARHGAP4 ARHGAP42 ARHGDIB ARHGDIG ARHGEF1 ARHGEF15 ARHGEF17 ARHGEF2 ARL15 ARL4C ARL4D ARMCX1 ARMCX2 ARMCX4 ARMCX6 ARPC1B ARRB1 ARRB2 ARSA ARSG ART5 ASAP1 ASAP2 ASMTL ASPA ASPN ASPNAT ASRGL1 ASTN2 ATF6B ATG16L2 ATM ATP11C ATP1B2 ATP1B4 ATP8B2 ATP9A ATXN3 AVPI1 AVPR2 B2M B4GALNT3 BASP1 BCAM BCAS4 BCL3 BEND5 BEX2 BEX3 BEX4 BGN BLCAP BMP5 BMP6 BMPER BNC2 BOC BOK BST2 BTG1 BTG3 BTN3A1 BTN3A2 BTN3A3 BTNL9 C1QA C1QB C1QTNF6 C1R C1RL C1S C2CD2 C2CD5 C3 C7 CA3 CALCA CALHM2 CALM1 CAMK1 CAND1 CAPG CAPN15 CAPN2 CAPRIN2 CARD16 CARHSP1 CARNS1 CASP1 CASP2 CASP4 CASP6 CASQ2 CAV1 CAV2 CAVIN1 CAVIN2 CAVIN3 CAVIN4 CBLB CBR1 CBX4 CCDC14 CCDC159 CCDC17 CCDC39 CCDC8 CCDC85A CCDC85B CCL19 CCM2L CCN1 CCN2 CCN5 CCND3 CCNG2 CCNL2 CCR10 CCT6B CD109 CD14 CD209 CD248 CD302 CD34 CD4 CD44 CD47 CD74 CD81 CD82 CD93 CD99 CDC14A CDC25B CDC42EP1 CDC42EP3 CDC42EP5 CDC42SE1 CDCA7 CDH11 CDH13 CDH5 CDKN1A CEBPA CELF6 CENPT CENPW CEP192 CERCAM CERS5 CES1 CES2 CES3 CFD CFH CFI CFLAR CHD3 CHI3L1 CHID1 CHN1 CHPF2 CHRDL1 CHRDL2 CHRNA1 CHRND CHRNG CHST14 CHST2 CHST7 CIB2 CIITA CIMAP1B CIRBP CITED2 CKAP2 CKLF CLCN1 CLDN15 CLDN5 CLEC11A CLEC14A CLEC1A CLEC3B CLIC1 CLIC2 CLIP3 CLK1 CLK2 CLK4 CLSTN2 CLSTN3 CMIP CMKLR1 CMTM3 CMTM7 CMTM8 CNN2 CNN3 CNPY3 CNPY4 CNR1 CNRIP1 COBLL1 COL12A1 COL15A1 COL16A1 COL18A1 COL19A1 COL1A1 COL1A2 COL21A1 COL27A1 COL3A1 COL4A2 COL4A5 COL5A1 COL6A1 COL6A2 COL6A3 COL7A1 COLEC12 COQ4 CORO1A CORO1B COTL1 COX6A1 COXFA4L2 CP CPA3 CPE CPED1 CPLX1 CPM CPNE8 CPQ CPSF7 CPXM1 CPXM2 CRABP2 CRACR2B CREB3L4 CREG1 CRIP2 CROT CRTAP CRYZ CSAD CSF1 CSF1R CSGALNACT1 CSPG4 CST7 CSTB CTC1 CTHRC1 CTNND1 CTSC CTSK CTSO CTSZ CTTNBP2NL CUL7 CUTA CXCL12 CXCL14 CXCL16 CYB561 CYB561A3 CYB5A CYB5R3 CYBA CYBRD1 CYFIP1 CYGB CYP1B1 CYP26B1 CYP2J2 CYP4V2 CYP4X1 CYTH4 DACT1 DALRD3 DAP DAPK1 DAPK2 DBNDD1 DBNL DBP DCAF16 DCAKD DCHS1 DCLK1 DCN DDAH1 DDAH2 DDIT4L DDR2 DDX17 DDX41 DECR2 DENND3 DGCR8 DGKA DHRS1 DHX58 DIO3 DIP2A DISP1 DKK2 DKK3 DLG4 DLK1 DLL1 DLL4 DMBT1 DNAJC14 DNASE1L1 DNM1 DNMT1 DNPH1 DOCK1 DOK3 DOP1A DPM3 DPT DPY19L3 DPYSL2 DTNB DUSP1 DUSP10 DUSP5 DUSP6 DUT DYNC2I2 DYNLL1 DYRK2 EBF1 EBF2 EBPL ECH1 ECHDC2 ECM1 ECM2 ECSCR EDN1 EEF1A1 EEF1AKMT1 EEF1AKMT3 EFEMP1 EFEMP2 EFHD2 EFNA1 EFS EGFL7 EGFR EGR3 EHD2 EHD3 EHD4 EHMT2 EIF1AY EIF4E2 ELAPOR2 ELF4 ELMO1 ELN EMC10 EMCN EME2 EMILIN1 EML2 EML3 EML4 EMP1 EMP2 EMP3 ENC1 ENGASE ENOX1 ENPEP EPAS1 EPB41L1 EPB41L3 EPHA2 EPHB4 EPHX1 EPS8 EPS8L2 ERAP2 ERBB2 ERBB3 ERF ERG ERP29 ESAM ETAA1 ETS1 ETS2 EVA1B EVC EXD3 EXOG EYA2 F10 F13A1 F2R FABP4 FAH FAHD2A FAM107A FAM110A FAM110D FAM111A FAM13A FAM13C FAM162B FAM174B FAM20A FAM222A FAM43A FAM47E-STBD1 FAM50B FAM89A FANCG FANCL FAP FAS FAT4 FAXDC2 FBLN1 FBLN2 FBLN5 FBN1 FBXL19 FBXL7 FBXO4 FBXW8 FCGR2B FCGRT FCHSD2 FCN1 FERMT3 FES FGD2 FGF11 FGF7 FGFBP2 FGFR4 FGGY FGR FIGNL1 FITM1 FKBP10 FKBP11 FKBP9 FLI1 FLNB FLOT2 FLRT2 FLYWCH1 FMNL1 FMNL2 FMNL3 FMO2 FMO3 FN1 FN3KRP FNDC4 FOLR2 FOSB FOXC1 FREM2 FSCN1 FST FSTL1 FUCA1 FXYD5 FZD1 FZD10 FZD6 FZD8 GABPB2 GABRE GALE GALNT15 GALT GAMT GARIN5A GAS1 GAS6 GAS7 GASK1B GATD1 GBP1 GBP2 GBP3 GBP4 GCFC2 GDAP1 GDF11 GET4 GFER GGT5 GH1 GIMAP2 GIMAP5 GIMAP6 GJA1 GLB1 GLI4 GLIPR1 GLIPR2 GLOD4 GLT8D2 GMFG GNAI2 GNAL GNG11 GNPTG GOLGA8A GOLGA8B GORAB GPATCH8 GPC3 GPC4 GPIHBP1 GPM6B GPNMB GPR146 GPRASP1 GPRASP2 GPSM3 GPX1 GPX4 GPX8 GREB1L GREM2 GRN GSDMD GSN GSTM2 GUSB GXYLT2 H2BC12 H3-3A H3-3B HAAO HACE1 HAUS4 HBA2 HBB HCK HCLS1 HCST HDAC7 HDGFL3 HECTD4 HEMK1 HENMT1 HFE HIC1 HID1 HIP1 HIP1R HLA-A HLA-B HLA-C HLA-DMA HLA-DMB HLA-DPA1 HLA-DPB1 HLA-DQB1 HLA-DRA HLA-DRB1 HLA-DRB5 HLA-E HLA-F HLX HMBOX1 HMG20B HMGB2 HMGN1 HMGN2 HNMT HNRNPM HOMER3 HOPX HOXA3 HOXA4 HOXA7 HOXB4 HP HPRT1 HPS4 HRCT1 HS6ST2 HSD17B11 HSD17B8 HSD3B7 HSF4 HSPA12B HSPB1 HSPG2 HTRA1 HYAL2 HYAL4 HYI ICAM2 ID4 IDUA IER2 IER5L IFFO1 IFFO2 IFI16 IFI27 IFI27L2 IFI35 IFI44 IFI6 IFIT1 IFIT3 IFIT5 IFITM1 IFITM10 IFITM2 IFITM3 IFT122 IFT140 IFT172 IFT52 IGF2 IGFBP2 IGFBP4 IGFBP7 IL10RA IL11RA IL17D IL18BP IL33 IL3RA IL4R IMPDH1 INKA1 INPP4B INPP5D IP6K2 IRAG1 IRAK3 IRX6 ISLR ISM1 ITFG2 ITGA6 ITGA9 ITGB2 ITGB4 ITGBL1 ITIH5 ITM2A ITM2B ITPR1 JAG1 JAG2 JAM2 JAM3 JPT1 JUN JUND KANK2 KANK3 KCNC4 KCNJ2 KCNJ8 KCNQ5 KCTD1 KCTD12 KCTD15 KCTD7 KDM4A KIAA1671 KIF13B KIF7 KIFC2 KIFC3 KIRREL1 KITLG KLF13 KLF2 KLF4 KLHDC9 KLHL2 KLHL33 KMT5C KPTN KRT18 KRT222 KRT80 KSR1 KY L3MBTL1 LAMA4 LAMA5 LAMP1 LARP6 LAS1L LASP1 LAT LDB2 LENG8 LGALS1 LGALS3 LGALS3BP LGALS9 LGI4 LHFPL6 LHPP LHX6 LILRB5 LIMA1 LIMCH1 LIMK1 LIMK2 LIPA LMF1 LMF2 LMO2 LMO7 LNX1 LOX LOXL1 LOXL2 LPAR1 LPAR6 LPCAT1 LPCAT2 LPCAT4 LPIN3 LPXN LRCH1 LRIG3 LRP1 LRP11 LRP4 LRP5 LRRC17 LRRC30 LRRC32 LRRC37B LRRC38 LRRC56 LRRC75B LRRN3 LRRN4CL LSP1 LSR LTB4R LTBP1 LTBP2 LTBR LUC7L LUC7L3 LUM LURAP1L LUZP1 LXN LY6E LY6G5C LY96 LYL1 LYST LZTR1 LZTS1 LZTS2 MAB21L1 MAGED1 MAGED2 MAGEF1 MAGEH1 MAGI1 MALL MAMDC4 MAML2 MAMSTR MAN1A1 MAN2B2 MAN2C1 MANBA MAP1A MAP1B MAP3K11 MAP3K12 MAP3K8 MAPK8IP3 MARCKS MARCKSL1 MARVELD1 MASP2 MATCAP1 MATN2 MBIP MBLAC1 MBOAT7 MCAM MCM2 MCM3 MCUB MDC1 MDFIC MDK MDM2 ME3 MECOM MEGF10 MEGF6 MEOX1 MEOX2 MESP1 MEST MFAP4 MFAP5 MGAT2 MGMT MGP MGST1 MGST2 MICAL1 MIMS2 MKS1 MMP14 MMP19 MMP2 MMP28 MMRN2 MORC4 MOV10 MPV17 MPV17L MPZL1 MPZL2 MRC2 MRGPRF MRI1 MS4A4A MS4A6A MS4A7 MSANTD2 MST1 MSTN MSTO1 MTCL2 MTERF2 MTG1 MTSS1 MUSK MUSTN1 MVK MX1 MX2 MXRA7 MXRA8 MYADM MYCT1 MYD88 MYF5 MYF6 MYH10 MYH3 MYH8 MYH9 MYL4 MYL5 MYL6B MYLK MYLK3 MYO15B MYO1B MYO5C MYOF MYOZ2 MZF1 MZT2A N4BP2L1 NAAA NAB1 NAB2 NADSYN1 NAGK NAP1L2 NAPRT NAT14 NAV1 NBEA NBPF1 NCALD NCAM1 NCAPH2 NCF4 NCS1 NDN NDOR1 NDRG1 NDUFAF3 NECAP2 NECTIN2 NEDD9 NEGR1 NEIL1 NEMP1 NES NFATC4 NFKBIZ NFYA NGFR NIBAN2 NICN1 NID2 NINJ1 NIPAL2 NIPSNAP1 NISCH NIT1 NKG7 NKTR NLGN2 NLRC5 NLRP1 NME3 NME4 NME9 NMI NMRAL1 NMRK1 NNAT NNMT NOD1 NOG NOS3 NOSTRIN NOTCH1 NOTCH2 NOTCH3 NOTUM NOVA1 NOXA1 NPC2 NPDC1 NPEPL1 NPIPA1 NPIPA5 NPIPB15 NPNT NPR1 NR1H3 NR2F2 NRBP2 NRM NRN1 NRP1 NRROS NRSN2 NT5DC2 NT5E NUCB2 NUDT14 NUDT5 NUMBL NUSAP1 NYNRIN OBSL1 OCIAD2 OGN OIP5 OLFML1 OLFML2B OLFML3 ORAI3 OSBPL6 OSBPL7 OSGEP OSR2 OTUD1 OVGP1 P2RX4 P3H1 P3H3 P3H4 P4HTM PABPC1L PACS1 PAFAH1B3 PAK1 PALM PAMR1 PAPLN PAPSS1 PAQR6 PAQR7 PARM1 PARP10 PARP12 PARP14 PARP16 PARP4 PARP9 PARVA PAX7 PBXIP1 PCDH1 PCDH12 PCDH18 PCDHB14 PCDHB4 PCDHGB7 PCDHGC3 PCED1A PCGF2 PCOLCE PDCD4 PDE1B PDE2A PDE5A PDE7B PDE9A PDF PDGFB PDGFC PDGFRA PDGFRB PDGFRL PDIA5 PDLIM4 PEAR1 PEG10 PER2 PER3 PERP PEX10 PFAS PFKL PFKP PGAP2 PGAP3 PGBD1 PGGHG PGLS PGRMC1 PHETA2 PHF11 PHKA2 PHLDB2 PHOSPHO1 PHYKPL PI16 PIEZO1 PIGL PIK3IP1 PILRA PILRB PIP5K1B PITX1 PJA1 PJVK PKD2 PKP1 PKP2 PLA1A PLA2G4B PLA2G4C PLA2G4F PLAC9 PLAGL1 PLAT PLCB1 PLCB2 PLCD3 PLCE1 PLCG1 PLD2 PLD3 PLEK PLEKHA2 PLEKHF2 PLEKHG1 PLEKHG5 PLEKHH2 PLEKHO2 PLIN1 PLIN3 PLK2 PLK3 PLP2 PLPP3 PLPP5 PLS3 PLSCR1 PLSCR4 PLTP PLXNA3 PLXNB2 PLXND1 PML PNISR PNKD PNKP PNMA8A PNMT PNN PNPLA3 PNPLA7 PODN POGLUT3 POLD2 POM121 POMC PON2 POPDC2 PPARG PPDPF PPFIA4 PPIB PPIH PPM1F PPM1M PPOX PPP1R13L PPP1R18 PPP1R26 PPP1R35 PPP1R3E PPP2R3B PRAF2 PRELP PRF1 PRICKLE4 PRIMPOL PRKAR1A PRKAR1B PRKCH PRKD2 PRL PRMT2 PRMT7 PRNP PROK1 PROS1 PRPH2 PRR16 PRR3 PRRT4 PRRX1 PRSS56 PRUNE2 PSMB10 PSMB8 PSMB9 PTBP1 PTBP3 PTGDS PTGER4 PTGFR PTGFRN PTGIR PTH1R PTK2B PTMA PTN PTPN18 PTPN6 PTPRA PTPRCAP PTPRF PTPRS PTX3 PVALB PXDC1 PXDN PYCARD PYGL PYROXD2 QPRT QTGAL QTRT1 RAB13 RAB15 RAB23 RAB31 RAB34 RAB3D RAB3IL1 RAB40C RAB8A RABL2A RABL2B RAC2 RAD52 RAMP1 RAMP2 RAMP3 RAPGEF3 RARRES2 RASIP1 RASL11A RBM4B RBM5 RBP7 RCBTB2 RCC2 RCN3 RCSD1 RDH14 REC8 RECK REEP2 REEP4 RELL1 REM1 RENBP REPS2 RERG RFX3 RFX5 RGL1 RGMB RGS1 RGS11 RGS2 RHNO1 RHOC RHOJ RHOT2 RILPL2 RIMKLB RIN1 RIN2 RIPK3 RMDN2 RNASE1 RNASE6 RNASEK RNASET2 RNF135 RNF207 RNF208 RNF217 RNH1 RNPC3 ROBO4 RPL9 RPS27L RPS4Y1 RPS6KA5 RRAGB RTKN RTL8C RTTN RUNX1 RYR3 S100A10 S100A11 S100A13 S100A16 S100A8 S1PR1 SAC3D1 SAMD13 SAMD9L SASH1 SCARA5 SCARB1 SCARF1 SCARF2 SCHIP1 SCN5A SCNN1B SCNN1D SCRN1 SCRN2 SCT SDC2 SDC3 SDR39U1 SEC16B SEC24D SEC31B SECTM1 SELENOP SEMA3F SEMA3G SEMA4C SEMA4D SEMA6A SEMA6B SERF2 SERP2 SERPINE1 SERPING1 SERPINH1 SESN3 SETMAR SFRP1 SFRP2 SFXN3 SGCD SGCE SGSH SGSM2 SGSM3 SH2D3C SH3BGRL SH3BGRL3 SH3BP4 SH3GLB2 SH3PXD2B SH3TC1 SH3YL1 SHANK3 SHC2 SHISA5 SIGLEC1 SIGMAR1 SIN3B SIX1 SKAP2 SLC12A4 SLC12A9 SLC15A3 SLC16A2 SLC1A5 SLC1A7 SLC20A1 SLC22A17 SLC23A2 SLC24A3 SLC25A36 SLC25A43 SLC25A45 SLC27A3 SLC29A1 SLC2A12 SLC2A4RG SLC31A2 SLC35D1 SLC35D2 SLC38A6 SLC43A3 SLC47A2 SLC49A3 SLC4A11 SLC66A3 SLC75A1 SLC7A6 SLC7A6OS SLC9A7 SLC9A9 SLC9D1 SLCO2B1 SLFN11 SLIT3 SLN SMARCAL1 SMARCD3 SMCO4 SMIM10 SMO SMOC1 SMOC2 SMYD3 SNAI1 SNAI2 SNCG SNED1 SNRNP70 SNTB1 SOD3 SOX17 SOX4 SOX7 SOX9 SP100 SP110 SPARC SPATA20 SPATC1L SPI1 SPIN1 SPIN2B SPIN3 SPON1 SPON2 SPP1 SPRY1 SPTAN1 SRC SRD5A3 SRGAP2 SRGAP2B SRGAP2C SRGN SRPK3 SRRM1 SRSF5 SRSF6 SSBP2 SSC5D SSPN ST6GAL1 ST6GALNAC2 ST6GALNAC4 STAB1 STAT2 STAT6 STIM2 STIMATE STING1 STK36 STMN1 STMN3 STOM STON1 STX16 STXBP1 SULF2 SULT1A1 SULT1A4 SUPT3H SUSD2 SUSD4 SVEP1 SWAP70 SYDE1 SYNE1 SYNE3 SYNGAP1 SYTL3 TAGLN2 TANC1 TAPBP TAPBPL TARBP1 TBC1D16 TBC1D2 TBC1D22B TBC1D9 TCAF1 TCEA2 TCEAL7 TCEAL8 TCEAL9 TCF4 TCF7L2 TCIRG1 TCN2 TCTN1 TDRP TENT5A TEP1 TGFB1 TGFBI TGFBR2 THADA THBS3 THBS4 THY1 TIMP2 TIPE1 TIPE3 TJP2 TK1 TKFC TLCD5 TLE4 TLNRD1 TLR4 TM4SF1 TM4SF18 TMC6 TMCO4 TMED3 TMED4 TMEM119 TMEM123 TMEM138 TMEM14A TMEM150C TMEM160 TMEM175 TMEM176A TMEM176B TMEM178A TMEM178B TMEM186 TMEM204 TMEM216 TMEM234 TMEM237 TMEM240 TMEM243 TMEM35B TMEM44 TMEM45A TMEM59L TMEM63A TMEM80 TMEM8B TMEM91 TMEM97 TMEM98 TMPO TMSB10 TMSB4X TNFRSF10B TNFRSF14 TNFRSF21 TNFRSF25 TNFSF10 TNFSF12 TNFSF13 TNIK TNNT2 TNRC18 TNXB TP53INP1 TP63 TPCN2 TPGS2 TPM4 TPPP3 TPSAB1 TPSB2 TPST1 TRA2A TRAF1 TRAF3IP2 TRAM2 TRAPPC5 TRIM13 TRIM21 TRIM22 TRIM32 TRIM38 TRIM45 TRIM55 TRIM56 TRIM66 TRIM7 TRIP6 TRMT112 TRMT2A TRMT44 TRNP1 TRPV3 TSHZ1 TSHZ3 TSLIG3C TSPAN15 TSPAN4 TSPAN6 TSPAN9 TSPOAP1 TSTD1 TTBK2 TTC12 TTC14 TTC28 TTC31 TTC7B TTC8 TTLL1 TTLL3 TTYH3 TUBA1A TUBB6 TUBGCP6 TUSC3 TXN TXNRD2 TYMP TYROBP UAP1L1 UBA7 UBAP1L UBE2L6 UBTD1 UGCG UNC119 UNC13C UNC13D UNC93B1 UNK UPP1 USP11 USP6 USP9Y UTRN VAMP1 VAMP5 VAMP8 VARS2 VASN VAT1 VAV2 VCAM1 VCAN VEGFC VGLL3 VGLL4 VIM VIT VSTM2L VSTM4 VWA1 VWA5A VWCE WARS2 WASHC2A WBP1 WDFY3 WDR18 WDR27 WDR54 WDR59 WDR91 WEE1 WFIKKN1 WIPF1 WLS WNT11 WSB1 WTIP WWTR1 XG XRCC3 XRCC4 ZBTB22 ZC3HAV1 ZEB2 ZFP36L1 ZFP36L2 ZFY ZFYVE21 ZIC1 ZKSCAN8 ZMAT1 ZNF117 ZNF136 ZNF155 ZNF205 ZNF217 ZNF224 ZNF226 ZNF234 ZNF26 ZNF260 ZNF266 ZNF276 ZNF316 ZNF337 ZNF33B ZNF366 ZNF385C ZNF428 ZNF441 ZNF449 ZNF471 ZNF513 ZNF514 ZNF518A ZNF521 ZNF528 ZNF529 ZNF577 ZNF580 ZNF606 ZNF608 ZNF662 ZNF713 ZNF750 ZNF774 ZNF785 ZNF814 ZNF83 ZNF841 ZNF875 ZNRF2 ZSCAN18

Column: ACEL-18-e12996-s004.xlsx-Down-regulated_genes-Table_S3_Down-regulated_genes_during_aging
Caption: small group (152 genes) with a decrease in expression (Figure 3c) were uncovered (Table **S3**)  Click here for additional data file
Genes (101): ABHD2 ACSL1 AMFR ARMC12 BCAT2 BCL2 BHMT2 BLOC1S2 BSCL2 CASTOR2 CHN2 CHUK CLIC6 CPVL DAAM2 DDN DPH3 ENO3 ETV5 FADS1 FLVCR2 FRMD3 FZD7 FZD9 GBE1 GCLM GFOD1 GID4 GLRX GOLGA4 H1-0 H1-2 H2BC11 H2BC21 H2BC5 HBG1 HK1 HK2 HMGA1 HMOX1 HSD11B1 HSPA1B HTATIP2 IFNLR1 IGFN1 IRX3 ITGA8 KCMF1 KCTD21 KTN1 LIFR LONRF1 MAOA MAPK6 MCFD2 MRLN MT2A MTFR1 MYLK4 MYORG NDRG4 NEU4 NFKBIB NIN NT5DC3 NUPR1 OSBPL3 OSGIN1 PC PDZRN3 PHKA1 PHTF2 PIM3 PPARA PSMD14 PSTPIP2 RBM20 RELT RHOD SDHAF2 SIMC1 SLC25A18 SLC25A33 SLC38A1 SLC7A5 SOD2 SORT1 SPEG SPIRE1 STK40 TBC1D1 TFDP2 TMCC2 TMEM100 TNNI3 TUBA1C TUBB4A UBE2QL1 USP38 ZNF622 ZRANB1

Column: ACEL-18-e12996-s004.xlsx-overlap_genes-Table_S3_Shared_between_up-regulated_genes_and_activated_enhancer_associated_genes
Caption: small group (152 genes) with a decrease in expression (Figure 3c) were uncovered (Table **S3**)  Click here for additional data file
Genes (368): ABCA1 ABCA8 ABCD4 ABR ACTN1 ADA2 ADAMTS2 ADRA2C AEBP1 AFAP1 AIG1 ALDH1A3 ALDH3A1 AMPD2 ANAPC7 ANGPT1 ANKFY1 ANKRD13D ANTXR1 ANXA5 APBB2 APP ARHGAP27 ARHGAP28 ARL4C ASAP1 ASAP2 ASPN ASTN2 ATP9A B4GALNT3 BMP6 BMPER C2CD2 C3 CALHM2 CAPN2 CASQ2 CBLB CCN1 CD14 CD209 CD248 CD34 CD44 CD47 CD82 CDH11 CDH13 CDH5 CFD CHI3L1 CHN1 CHRDL2 CHRNA1 CIITA CITED2 CLEC3B CMIP CMKLR1 CMTM3 CMTM7 CMTM8 COL12A1 COL18A1 COL1A2 COL5A1 COL6A1 COL6A2 COL6A3 CP CPM CPXM2 CREG1 CSF1 CSF1R CSGALNACT1 CTHRC1 CTTNBP2NL CXCL12 CYB561 CYFIP1 CYP26B1 CYP2J2 CYP4X1 CYTH4 DACT1 DAPK1 DCLK1 DCN DDAH1 DDR2 DHX58 DKK3 DPT DPYSL2 DTNB DUSP10 DUSP5 DUSP6 DUT EBF1 EBF2 EFEMP1 EFHD2 ELF4 ELMO1 EML4 EMP1 EMP2 ENGASE ENOX1 EPAS1 EPB41L1 EPB41L3 EPS8 EPS8L2 ERBB2 ERG ETS1 EYA2 FAM13A FAM20A FBLN2 FBN1 FGD2 FGF7 FGGY FLNB FMNL2 FOLR2 FOSB FOXC1 FST FSTL1 FZD1 GARIN5A GAS1 GAS7 GASK1B GJA1 GORAB GPC4 GPIHBP1 GPX1 GREM2 HENMT1 HLA-DMB HLA-DRB1 HMBOX1 HOMER3 HOXA3 HTRA1 IER2 IER5L IFI16 IGFBP2 IL10RA IL3RA INPP5D IRAG1 IRX6 ITGA6 ITGA9 ITIH5 JAG1 JPT1 KANK2 KCNC4 KCTD12 KIAA1671 KIRREL1 KITLG KLF13 KLF2 KLF4 KY LAMA4 LDB2 LGALS9 LIMA1 LIPA LMO2 LPAR1 LPCAT1 LRCH1 LRIG3 LRRC17 LRRC32 LRRN3 LTBP1 LTBP2 LUM MAGEF1 MANBA MAP1B MAP3K8 MATN2 MBIP ME3 MEOX1 MFAP4 MGMT MGP MGST2 MMP19 MPZL2 MRC2 MS4A4A MS4A6A MTSS1 MUSK MX1 MYD88 MYH10 MYH9 MYLK MYLK3 MYO15B MYO1B MYOF MYOZ2 NAB1 NAGK NAV1 NCALD NCAM1 NCF4 NCS1 NDRG1 NEDD9 NIBAN2 NID2 NMRK1 NOD1 NOG NOTCH2 NR2F2 NRN1 NRP1 NRROS NT5E OLFML2B PACS1 PALM PAPSS1 PARP16 PCDH1 PCDH18 PDGFB PDGFC PDGFRA PEAR1 PFKP PHLDB2 PHYKPL PI16 PILRA PLAC9 PLCE1 PLEKHA2 PLEKHG1 PLEKHO2 PLSCR4 PLTP PLXND1 PPM1M PRKAR1A PRNP PRR16 PRUNE2 PTGER4 PTGFR PTGFRN PTK2B PTPRF PTX3 PXDN RAB31 RCBTB2 RCN3 RDH14 RGL1 RGS1 RIN2 RNASET2 RNF135 RNF207 RNH1 RUNX1 S1PR1 SASH1 SCARB1 SCARF2 SDC3 SEC24D SEMA6B SETMAR SFRP2 SH3BP4 SH3PXD2B SLC1A7 SLC20A1 SLC23A2 SLC24A3 SLC47A2 SLC9A9 SLC9D1 SLCO2B1 SLIT3 SLN SMARCAL1 SMOC1 SMOC2 SOX7 SPIN2B SPON1 SPRY1 SRGN SRSF5 SSBP2 SSPN ST6GAL1 STING1 SULF2 SUSD2 SVEP1 TCF4 TDRP TGFBI TGFBR2 THADA THY1 TIMP2 TIPE3 TLNRD1 TLR4 TM4SF18 TMEM178A TNFRSF21 TNFSF10 TNXB TP63 TPST1 TRAF3IP2 TRAM2 TRMT44 TSHZ3 TSPAN9 TTBK2 TTYH3 TUBB6 UNC13C UTRN VAV2 VCAN VEGFC VGLL4 WDR27 WIPF1 WNT11 WSB1 WWTR1 ZNF366 ZNF750 ZNF774 ZNF875 ZNRF2

Column: ACEL-18-e12996-s003.xlsx-Activated_enh_target_genes-Table_S2_The_adjacent_genes_associated_with_activated_enhancers_in_aged_muscle
Caption: group while 22,675 TEs and 1,810 SEs in the aged group (Figure 2b, Table **S2**)  Click here for additional data file
Genes (1372): AAGAB ABCA1 ABCA8 ABCD4 ABCG1 ABHD10 ABHD12 ABHD2 ABL2 ABR ABRAXAS2 ACAA2 ACBD3 ACKR3 ACLY ACO1 ACOT9 ACTC1 ACTL6A ACTN1 ACTN2 ACTR3 ACVR1 ACVR1B ADA2 ADAM17 ADAM9 ADAMTS2 ADAMTS9 ADARB1 ADCY3 ADCY6 ADH1C ADHFE1 ADISSP ADO ADPRH ADPRS ADRA2C AEBP1 AEBP2 AFAP1 AFF1 AGAP1 AGO1 AGO2 AGPS AHNAK AIG1 AKAP13 ALDH1A3 ALDH3A1 ALOX5AP AMOTL1 AMPD2 ANAPC7 ANGPT1 ANGPTL1 ANGPTL4 ANKFY1 ANKH ANKRD12 ANKRD13D ANKRD40 ANO1 ANO10 ANO5 ANO6 ANTXR1 ANTXR2 ANXA2 ANXA5 AOPEP AP2S1 AP4E1 APBB2 APBB3 APH1B APLNR APOL6 APP APPL2 ARF6 ARFGEF2 ARFIP1 ARHGAP12 ARHGAP18 ARHGAP19 ARHGAP26 ARHGAP27 ARHGAP28 ARHGAP42 ARHGEF10L ARHGEF37 ARHGEF7 ARID5B ARK2N ARL4C ARL5A ARL5B ARPC5 ARRDC3 ASAP1 ASAP2 ASB1 ASB7 ASPN ASTN2 ATE1 ATF5 ATG2A ATG4A ATG7 ATOX1 ATP11A ATP1B3 ATP2B4 ATP5MC2 ATP5MC3 ATP5PF ATP5PO ATP6V0A1 ATP9A ATRAID ATXN1 B3GNT2 B4GALNT3 BACE2 BACH2 BANP BCKDHB BCOR BCORL1 BCR BLTP3A BMAL1 BMP6 BMPER BMPR2 BNIP3L BPGM BRAP BTBD1 BTBD3 C11orf58 C12orf75 C1QTNF1 C2CD2 C3 C3AR1 C6orf62 C9orf72 CABIN1 CACUL1 CALD1 CALHM2 CALM2 CAMK2D CAMKK1 CAMTA1 CAPN2 CAPZB CARS1 CASD1 CASQ2 CASZ1 CBFA2T2 CBLB CBR4 CCDC149 CCDC174 CCDC69 CCDC71L CCDC80 CCDC85C CCL2 CCN1 CCNC CCNI CCNK CCT8 CD14 CD163 CD209 CD248 CD34 CD44 CD47 CD82 CD9 CDADC1 CDAN1 CDC14B CDC42EP2 CDC42SE2 CDH11 CDH13 CDH5 CDIN1 CDK17 CDKAL1 CDKN2B CDV3 CEBPD CELF2 CEMIP2 CEP57 CEP63 CFD CFDP1 CHAC1 CHAC2 CHCHD3 CHD1L CHI3L1 CHIC2 CHML CHN1 CHRDL2 CHRNA1 CHSY1 CIITA CITED2 CLCC1 CLEC3B CLIC6 CLINT1 CLMN CLPB CLTC CMAS CMIP CMKLR1 CMTM3 CMTM7 CMTM8 CNST COBL COL12A1 COL14A1 COL18A1 COL1A2 COL5A1 COL5A3 COL6A1 COL6A2 COL6A3 COMP COPS8 CORO2B COX6C COX7A1 CP CPEB3 CPM CPXM2 CRADD CREB5 CREG1 CREM CRIM1 CRISPLD2 CRTC1 CRYBG3 CRYL1 CSF1 CSF1R CSGALNACT1 CSNK1A1 CSNK1D CSNK1G2 CSNK1G3 CSRNP2 CSRP3 CSTF2T CTDP1 CTHRC1 CTNNAL1 CTNNB1 CTSB CTSL CTTN CTTNBP2NL CXCL12 CXCR4 CYB561 CYFIP1 CYP26B1 CYP2J2 CYP4X1 CYRIB CYTH1 CYTH4 DAAM1 DAAM2 DAB2 DAB2IP DACT1 DAD1 DAP3 DAPK1 DBI DCLK1 DCN DCTN4 DDAH1 DDR2 DDX10 DENND2A DENND2B DENND4A DEPP1 DERL1 DESI2 DHRS12 DHRS4 DHRSX DHX57 DHX58 DICER1 DKK3 DLC1 DLD DLG1 DLG5 DMD DNAJB4 DNAJB6 DNAJC11 DNAJC15 DNAJC9 DNPEP DOCK11 DOCK4 DOCK9 DOK5 DOLK DOT1L DPT DPYSL2 DPYSL3 DRAM1 DSTN DSTYK DTNA DTNB DTNBP1 DTWD1 DUSP10 DUSP14 DUSP22 DUSP23 DUSP29 DUSP4 DUSP5 DUSP6 DUT DYRK4 DYSF E2F8 EAF1 EBF1 EBF2 ECE1 ECHDC3 EDA2R EDNRA EEA1 EFEMP1 EFHD2 EIF2B2 ELF4 ELK3 ELMO1 EML1 EML4 EMP1 EMP2 ENAH ENG ENGASE ENOX1 ENOX2 ENPP2 ENTPD1 EPAS1 EPB41L1 EPB41L3 EPC1 EPDR1 EPS15 EPS8 EPS8L2 ERBB2 ERCC4 ERG ERH ERRFI1 ETNK1 ETS1 ETV5 ETV6 EVA1C EVL EXOSC7 EYA1 EYA2 EYA3 FAF2 FAM117A FAM13A FAM20A FAM20C FAM220A FAM3C FAM76B FAM8A1 FAN1 FBLN2 FBN1 FBXL5 FBXO11 FBXO22 FBXO25 FBXO38 FBXW11 FCHO2 FDX1 FEM1C FEZ2 FGD2 FGD5 FGF7 FGGY FHL2 FHL5 FKRP FLNB FMNL2 FNDC3B FNIP2 FOLR2 FOS FOSB FOSL2 FOXC1 FOXK1 FOXL1 FOXN3 FOXO3 FOXP1 FRY FSD1L FST FSTL1 FTH1 FYN FZD1 FZD7 FZR1 GAB1 GADD45A GADD45B GALM GALNT17 GALNT18 GARIN5A GAS1 GAS7 GASK1B GATD3 GATM GCLM GDI2 GEM GFPT1 GFPT2 GGA2 GIMAP8 GJA1 GLS GLUD1 GMCL1 GMPR GNA12 GNAQ GNG10 GNPNAT1 GOLGA5 GOLPH3 GORAB GPAM GPC4 GPCPD1 GPIHBP1 GPR155 GPX1 GRAMD2B GRAMD4 GRB10 GRB14 GREM2 GRIP2 GSDMC GSTA4 GTF2H5 GTF2I GTPBP3 GUCY1B1 GYPC H4C8 HABP4 HDDC2 HDHD2 HEATR3 HEBP1 HELZ HEMK2 HENMT1 HEXD HIF1A HINT1 HIPK2 HK2 HLA-DMB HLA-DRB1 HMBOX1 HMCN2 HMGN3 HMOX1 HNRNPA3 HOMER2 HOMER3 HOXA3 HPS3 HS6ST1 HSD11B1L HSF2 HSPA8 HTRA1 HUS1 IBTK ICAM3 IER2 IER5 IER5L IFI16 IFNAR1 IFNAR2 IFNGR2 IFT43 IGF1 IGFBP2 IGFBP5 IL10RA IL15RA IL1R1 IL3RA INPP1 INPP4A INPP5B INPP5D INSIG1 INSIG2 INTS9 IQSEC1 IRAG1 IRAK2 IRX6 ITGA6 ITGA9 ITGAV ITGB1 ITGB1BP1 ITIH5 ITSN1 JAG1 JARID2 JCAD JMJD1C JPT1 KANK1 KANK2 KBTBD12 KCNAB2 KCNC4 KCNE4 KCNMA1 KCNN3 KCTD12 KCTD13 KCTD3 KDELR2 KDM4C KDR KHDRBS3 KIAA0040 KIAA0319L KIAA0930 KIAA1217 KIAA1671 KIF16B KIF2A KIF5B KIRREL1 KITLG KLF10 KLF13 KLF2 KLF4 KLF9 KLHL24 KLHL29 KLHL31 KLHL34 KLHL38 KPNA3 KREMEN1 KRR1 KY LACTB LAD1 LAMA4 LAMB1 LAMC1 LAPTM4A LAPTM5 LATS1 LBH LBP LCOR LDB2 LEPROTL1 LGALS9 LGMN LIMA1 LIMS1 LIPA LITAF LMO2 LMOD3 LPAR1 LPCAT1 LRATD2 LRCH1 LRIG3 LRP12 LRRC17 LRRC23 LRRC32 LRRC39 LRRN1 LRRN3 LSM10 LTBP1 LTBP2 LUM LYRM1 LYSMD2 LYVE1 MACF1 MACROH2A1 MACROH2A2 MAD1L1 MAF MAFB MAGEF1 MALSU1 MAN1A2 MAN2A1 MANBA MANBAL MAP1B MAP1LC3B2 MAP3K14 MAP3K4 MAP3K7 MAP3K8 MAP4K4 MAPRE1 MAPRE2 MATN2 MBIP MBNL2 MBP MCFD2 MCM5 MCPH1 ME2 ME3 MED4 MEF2C MEOX1 METRNL MFAP4 MFHAS1 MFSD1 MGMT MGP MGST2 MICAL2 MICU3 MINK1 MITF MKKS MMD MMP19 MOB1A MOB1B MORC3 MORN2 MPHOSPH8 MPP1 MPZL2 MRAS MRC2 MRPL32 MRPL33 MRPL46 MRS2 MRTFA MRTFB MS4A4A MS4A6A MTAP MTDH MTF1 MTM1 MTMR1 MTMR12 MTMR2 MTR MTSS1 MTSS2 MUSK MX1 MXI1 MYC MYCBP2 MYD88 MYH1 MYH10 MYH11 MYH13 MYH9 MYL10 MYL2 MYLIP MYLK MYLK3 MYO10 MYO15B MYO1B MYO1E MYO9B MYOC MYOF MYOM2 MYOZ2 N4BP1 NAB1 NAGK NAMPT NANOS1 NAPG NAT10 NAV1 NAV2 NCALD NCAM1 NCF4 NCK2 NCOA2 NCOA3 NCOR2 NCS1 NDRG1 NDST1 NDUFS4 NEDD9 NEK3 NEK6 NENF NF2 NFATC3 NFE2L3 NFIB NFIL3 NFKBIA NFKBIL1 NFYC NHLRC3 NIBAN1 NIBAN2 NID2 NIPA2 NLN NMRK1 NOD1 NOG NOP56 NOTCH2 NPAS2 NPLOC4 NR2F2 NR3C2 NRARP NRBF2 NREP NRIP1 NRN1 NRP1 NRROS NSMCE1 NT5E NTAN1 NTMT1 NUAK1 NUB1 NUBP1 NUDT7 NUP188 NXT1 OAT OLFML2B OSBPL5 OSBPL8 OSMR OSTF1 OTUD7B OXNAD1 P2RY14 PACS1 PADI2 PAIP2B PALLD PALM PALMD PAM PAPSS1 PARD3B PARL PARP16 PBX3 PCDH1 PCDH18 PCSK6 PDCL3 PDE4D PDE7A PDE8A PDGFA PDGFB PDGFC PDGFRA PDLIM3 PDP1 PDXDC1 PDXK PDZD8 PDZRN3 PEAK1 PEAR1 PEF1 PELI1 PEX5 PFKP PGBD5 PGPEP1L PGS1 PHC2 PHF21A PHLDA1 PHLDB1 PHLDB2 PHTF2 PHYKPL PI16 PICK1 PID1 PIK3C2A PIK3C2B PIK3R1 PILRA PIM1 PIP4K2A PITPNC1 PITPNM2 PITX2 PKDCC PKNOX1 PLA2G2A PLAC9 PLAU PLCB4 PLCE1 PLEKHA2 PLEKHG1 PLEKHG3 PLEKHO1 PLEKHO2 PLOD2 PLSCR4 PLTP PLXDC1 PLXNA1 PLXNA2 PLXND1 PMP22 PNPLA6 PNRC1 PODXL POLR2H POLR3A POU2F1 PPFIA1 PPFIBP2 PPIF PPM1D PPM1L PPM1M PPP1R12B PPP1R21 PPP1R3C PPP1R8 PPP2R1B PPP2R5C PPP2R5E PRCC PRDM10 PRDM2 PREX1 PRG4 PRICKLE2 PRKAG2 PRKAR1A PRKCE PRMT2IP PRNP PRP4K PRR14 PRR16 PRRC2B PRRC2C PRUNE2 PSAP PSMD7 PSMG1 PTDSS1 PTEN PTGER4 PTGFR PTGFRN PTK2B PTP4A1 PTPN11 PTPN14 PTPN2 PTPRF PTRH2 PTTG1IP PTX3 PXDN QTMAN R3HDM4 RAB20 RAB31 RAB32 RAB5C RAB8B RAB9B RALGAPA2 RAP2A RASA3 RASD1 RASL12 RASSF5 RASSF8 RAVER2 RBM20 RBMS1 RBPJ RBPMS RCAN1 RCBTB2 RCN3 RDH14 REEP1 RETREG1 RFK RGL1 RGMA RGS1 RGS10 RGS12 RGS16 RGS3 RGS5 RHOB RIC3 RIF1 RIN2 RING1 RIPOR2 RIPOR3 RNASET2 RND3 RNF11 RNF135 RNF146 RNF19B RNF207 RNF6 RNH1 RPF2 RPL22L1 RPL26L1 RPS16 RPS6KA2 RRBP1 RREB1 RRP12 RSL24D1 RTN4 RUNX1 RXRA S1PR1 SACM1L SASH1 SAT1 SBNO2 SCAF8 SCAMP4 SCARA3 SCARB1 SCARF2 SCMH1 SDC3 SDCCAG8 SEC14L1 SEC22B SEC24D SEC61B SEMA3C SEMA4B SEMA6B SEMA6C SEMA6D SEPSECS SERGEF SERPINE2 SETBP1 SETMAR SFRP2 SGK1 SH3BP4 SH3BP5 SH3D19 SH3KBP1 SH3PXD2A SH3PXD2B SH3RF2 SHB SHISA2 SIK3 SIPA1L2 SIPA1L3 SIRPA SIRT1 SIRT5 SLC12A7 SLC16A6 SLC19A2 SLC1A7 SLC20A1 SLC23A2 SLC24A3 SLC25A19 SLC25A25 SLC25A26 SLC25A33 SLC25A51 SLC2A3 SLC35A5 SLC37A3 SLC38A1 SLC38A12 SLC38A4 SLC39A14 SLC40A1 SLC44A1 SLC45A4 SLC46A3 SLC47A2 SLC4A7 SLC66A1 SLC9A6 SLC9A9 SLC9D1 SLCO2B1 SLCO3A1 SLCO5A1 SLIT3 SLN SMAD3 SMAD7 SMAP2 SMARCAL1 SMARCC1 SMG6 SMG9 SMIM20 SMOC1 SMOC2 SMOX SMPX SMU1 SMURF2 SMYD2 SNAPIN SNRNP48 SNRPB2 SNTB2 SNX27 SNX29 SNX6 SNX8 SNX9 SOBP SOCS3 SOCS5 SORBS1 SORBS2 SOX7 SPIDR SPIN2B SPINDOC SPIRE1 SPNS2 SPOCK1 SPON1 SPRY1 SPTBN1 SPTSSA SRBD1 SRGN SRP9 SRSF10 SRSF5 SSBP2 SSBP3 SSPN SSX2IP ST3GAL1 ST3GAL4 ST3GAL6 ST6GAL1 STAM STARD13 STARD8 STAT3 STAT5A STAU2 STC1 STC2 STEEP1 STING1 STK10 STK38L STK4 STRIP2 STRN4 STX7 STX8 SUGP2 SULF2 SUMO3 SUN1 SURF6 SUSD2 SUZ12 SVEP1 SVIL SYNE2 SYNJ2 SYNPO2 TACC1 TACR2 TAF1B TALDO1 TAMM41 TANK TARS1 TASP1 TAX1BP1 TBC1D1 TBC1D14 TBC1D2B TBL1X TBX2 TCF12 TCF4 TDRP TENT2 TENT4B TENT5C TERF1 TERF2IP TET2 TFPI TGFB3 TGFBI TGFBR2 TGFBR3 TGM2 THADA THAP1 THBS1 THBS2 THEM4 THEMIS2 THOC1 THY1 TIMP2 TIPE3 TJP1 TKT TLE1 TLE3 TLNRD1 TLR4 TM4SF18 TM9SF2 TM9SF3 TMBIM6 TMCC3 TMED10 TMEM100 TMEM170B TMEM178A TMEM214 TMEM219 TMEM231 TMEM242 TMEM254 TMEM273 TMEM64 TMEM87B TNC TNFRSF21 TNFSF10 TNIP2 TNPO1 TNS3 TNXB TOMM40 TOR3A TP63 TPM1 TPO TPST1 TRAF3 TRAF3IP2 TRAM2 TRAPPC10 TRDN TRIB1 TRIM24 TRIM35 TRIM44 TRIM69 TRMT44 TRPC4AP TSC22D1 TSEN2 TSHZ3 TSKU TSLIG3B TSPAN3 TSPAN9 TSPYL5 TTBK2 TTLL4 TTYH3 TUBB6 TULP4 TXLNB TXN2 TXNL1 TXNRD1 UACA UBB UBE2V2 UBE4B UBXN2B UCK2 UGGT2 UNC13C URB2 URI1 UROD USP24 USP25 USP28 USP47 USPL1 UTP23 UTP25 UTRN UVRAG VAMP3 VAV2 VCAN VDR VEGFA VEGFC VEZT VGLL4 VPS13C VPS53 VPS8 VTI1A WASF3 WBP1L WDR27 WDR75 WIPF1 WIPF2 WNT11 WSB1 WSCD1 WWP2 WWTR1 XIRP2 YAE1 YAP1 YLPM1 YPEL2 ZBTB10 ZBTB17 ZBTB18 ZBTB40 ZC3H3 ZCCHC14 ZFAND5 ZFHX3 ZFR ZFYVE1 ZFYVE26 ZHX2 ZMPSTE24 ZNF251 ZNF267 ZNF280D ZNF32 ZNF362 ZNF366 ZNF385B ZNF436 ZNF444 ZNF496 ZNF511 ZNF574 ZNF750 ZNF76 ZNF774 ZNF875 ZNG1B ZNHIT6 ZNRF1 ZNRF2 ZSWIM4
